Paper: PMC7943625
Gene lists read by software from the paper's tables and supplementary files (Rummagene). Names were converted to human gene symbols, whatever the organism studied; row order is not kept.

Column: Table_4.XLSX-count-Unnamed_1
Caption: as ALB, REN, IL10, SERPINE1, SRC, EGFR, F2, MAPK8, ESR1, and PLG (Figure 1D; **Supplementary Table 4**)  Click here for additional data file
Genes (39): ADORA2A ADRA1D AGTR1 AGTR2 ALB BDKRB2 CETP COMT DPP4 DRD2 DRD3 DRD4 EGFR ESR1 F2 F7 GSR HPGDS HSPA1A HTR2A IL10 KIT MAPK8 MMP1 MMP3 PDE5A PLA2G7 PLG PNMT PPARG PROC RBP4 REN SERPINE1 SLC6A4 SLC8A1 SRC TBXA2R VDR

Column: Table_3.XLSX-common_targets-Supplementary_Table_3_Common_targets
Caption: 42 targets were screened to be the targets of VK2-treated salt-sensitive hypertension (Figure 1B; **Supplementary Table 3**)  Click here for additional data file
Genes (42): ADORA2A ADRA1D AGTR1 AGTR2 ALB BDKRB2 CALCRL CETP COMT DPP4 DRD2 DRD3 DRD4 ECE1 EGFR EPHX2 ESR1 F2 F7 GSR HPGDS HSPA1A HTR2A IL10 KIT MAPK8 MMP1 MMP3 PDE5A PLA2G7 PLG PNMT PPARG PROC RBP4 REN SERPINE1 SLC6A4 SLC8A1 SRC TBXA2R VDR

Column: Table_2.XLSX-Genecard-Gene_Symbol
Caption: 1. A total of 493 salt-sensitive hypertension related targets were obtained from the databases (**Supplementary Table 2**)  Click here for additional data file
Genes (451): ABCA1 ACE ACE2 ACTB ADAM8 ADD1 ADD2 ADD3 ADIPOQ ADIPOR1 ADIPOR2 ADIRF ADM ADORA1 ADORA2A ADRA1A ADRA1B ADRA1D ADRA2A ADRA2B ADRA2C ADRB1 ADRB2 ADRB3 AGER AGT AGTR1 AGTR2 AGTRAP AKT1 ALB ALDH2 ALDH7A1 ALOX12 AMBP ANGPT1 APLN APLNR APOA1 APOB APOC3 APOE APOL1 AQP2 ARG1 ARG2 ARSL ASIC1 ASIC2 ASIC5 ATG9B ATP12A ATP1A1 ATP1A4 ATP1B1 ATP2B1 ATP2B3 ATP4A ATP6AP2 AVP B2M BDKRB2 BDNF BHLHE22 BMAL1 BMPR2 BRD4 BSND CACNA1C CACNA1D CALCA CALCRL CASP3 CAST CAT CAV1 CCL2 CCL21 CCL5 CCN2 CCR2 CCR5 CD34 CD4 CD40LG CD68 CD8A CDH5 CELA2A CETP CFTR CHGA CLCNKB CMA1 CNBP COG2 COL4A5 COMT CORIN CREB1 CRH CRP CSN3 CST3 CTF1 CTH CXCL8 CYBA CYBB CYP11B1 CYP11B2 CYP17A1 CYP2C19 CYP2C8 CYP2C9 CYP2D6 CYP2J2 CYP3A4 CYP3A5 CYP4A11 CYP4A22 CYP4F2 DARS2 DBH DDAH1 DDAH2 DDC DPP4 DRD1 DRD2 DRD3 DRD4 DRD5 DUOX1 DUOX2 ECE1 EDN1 EDN2 EDN3 EDNRA EDNRB EEF1A2 EGF EGFR ELN ELP1 ENG ENPEP EPHX2 EPO ERAP1 ERAS ESM1 ESR1 ETV3 F12 F2 F2R F3 F7 FABP4 FBN1 FGF2 FGF23 FLNA FLT1 FN1 FOS FTO FURIN GAPDH GATA4 GBA1 GC GCG GCGR GGT1 GGTLC3 GHRL GJA1 GJA4 GJA5 GNA15 GNAS GNB3 GPT GRK2 GRK4 GSR HABP2 HAVCR1 HBA1 HBA2 HCK HK1 HMGCR HMOX1 HMOX2 HP HPGDS HSD11B1 HSD11B2 HSD3B1 HSPA1A HSPA4 HTN1 HTN3 HTR2A IAPP ICAM1 IFNG IGF1 IL10 IL17A IL18 IL1B IL2 IL4 IL6 INF2 INS INSR IRS1 IRS2 ITGA2B JAK2 JUN KCNA5 KCNJ1 KCNJ11 KCNJ5 KCNK3 KCNMA1 KCNMB1 KCNQ1 KDR KIT KL KLHL3 KLK1 KLK4 KLKB1 KNG1 LCAT LCN2 LDLR LEP LEPR LIN9 LNPEP LOC102724197 LOX LPA LPL LPXN LRP5 MAF MAPK3 MAPK8 MB MC4R MEN1 MGP MME MMP1 MMP2 MMP3 MMP9 MPO MRAS MT-CO1 MTHFR MTOR MYH6 MYH9 MYLK MYOCD NAMPT NCF1 NCF2 NEDD4 NEDD4L NFAT5 NGF NISCH NLRP3 NOS1 NOS2 NOS3 NOX1 NOX4 NOX5 NPHS1 NPHS2 NPPA NPPB NPPC NPR1 NPR2 NPR3 NPS NPY NR3C1 NR3C2 NTS OGA OLR1 OXT P2RY12 P2RY2 PAPPA PCLAF PDE3A PDE5A PECAM1 PF4 PGF PIK3C2A PKD1 PKD2 PLA2G1B PLA2G7 PLAT PLG PNMT POLB POMC PON1 PPARA PPARG PPBP PPIG PPP1R12A PQBP1 PRCP PRDM10 PRKD1 PRKG1 PRL PROC PRSS8 PSMB8 PTGIS PTGS1 PTGS2 PTH PTPN1 RBP4 REN RENBP RETN RGS2 RGS5 RHOA RNLS ROCK1 ROCK2 RYR2 SAG SAMHD1 SCNN1A SCNN1B SCNN1D SCNN1G SELE SELENBP1 SELP SERPINC1 SERPINE1 SGK1 SH2B3 SHBG SIRT1 SLC12A1 SLC12A2 SLC12A3 SLC22A12 SLC2A4 SLC2A9 SLC4A4 SLC4A5 SLC5A2 SLC6A2 SLC6A4 SLC7A1 SLC8A1 SLC9A1 SLC9A3 SLC9B2 SMAD3 SOD2 SOD3 SPP1 SRC SREBF1 SST STAT3 STK24 STK39 SULT1A3 TAC1 TAS2R60 TBXA2R TEK TGFB1 TH THBD TIMP1 TLR1 TLR10 TLR2 TLR3 TLR4 TLR5 TLR6 TLR7 TLR8 TLR9 TNF TNFRSF1B TNNI3 TNNT2 TP53 TRAPPC9 TRPC1 TRPC3 TRPC5 TRPC6 TRPV4 TTR TYR UBE2E3 UBE2K UBE2S UCP1 UMOD USP2 UTS2 UTS2R VCAM1 VDR VEGFA VEGFC VIP VWF WDTC1 WNK1 WNK3 WNK4 XDH XPNPEP3

Column: Table_2.XLSX-Omim-ECE1
Caption: 1. A total of 493 salt-sensitive hypertension related targets were obtained from the databases (**Supplementary Table 2**)  Click here for additional data file
Genes (22): ACSM3 ADD1 AGT AGTR1 BMPR2 CAV1 CPS1 CYP11B2 CYP3A5 DGUOK GNB3 KCNK3 KCNMB1 NOS3 NPR3 NR3C2 PDE3A PTGIS RETN SARS2 SMAD9 TBX4

Column: Table_2.XLSX-targets_of_salt-sensitive_hyper-Supplementary_Table_2_Targets_of_salt-sensitive_hypertension
Caption: 1. A total of 493 salt-sensitive hypertension related targets were obtained from the databases (**Supplementary Table 2**)  Click here for additional data file
Genes (457): ABCA1 ACE ACE2 ACSM3 ACTB ADAM8 ADD1 ADD2 ADD3 ADIPOQ ADIPOR1 ADIPOR2 ADIRF ADM ADORA1 ADORA2A ADRA1A ADRA1B ADRA1D ADRA2A ADRA2B ADRA2C ADRB1 ADRB2 ADRB3 AGER AGT AGTR1 AGTR2 AGTRAP AKT1 ALB ALDH2 ALDH7A1 ALOX12 AMBP ANGPT1 APLN APLNR APOA1 APOB APOC3 APOE APOL1 AQP2 ARG1 ARG2 ARSL ASIC1 ASIC2 ASIC5 ATG9B ATP12A ATP1A1 ATP1A4 ATP1B1 ATP2B1 ATP2B3 ATP4A ATP6AP2 AVP B2M BDKRB2 BDNF BHLHE22 BMAL1 BMPR2 BRD4 BSND CACNA1C CACNA1D CALCA CALCRL CASP3 CAST CAT CAV1 CCL2 CCL21 CCL5 CCN2 CCR2 CCR5 CD34 CD4 CD40LG CD68 CD8A CDH5 CELA2A CETP CFTR CHGA CLCNKB CMA1 CNBP COG2 COL4A5 COMT CORIN CPS1 CREB1 CRH CRP CSN3 CST3 CTF1 CTH CXCL8 CYBA CYBB CYP11B1 CYP11B2 CYP17A1 CYP2C19 CYP2C8 CYP2C9 CYP2D6 CYP2J2 CYP3A4 CYP3A5 CYP4A11 CYP4A22 CYP4F2 DARS2 DBH DDAH1 DDAH2 DDC DGUOK DPP4 DRD1 DRD2 DRD3 DRD4 DRD5 DUOX1 DUOX2 ECE1 EDN1 EDN2 EDN3 EDNRA EDNRB EEF1A2 EGF EGFR ELN ELP1 ENG ENPEP EPHX2 EPO ERAP1 ERAS ESM1 ESR1 ETV3 F12 F2 F2R F3 F7 FABP4 FBN1 FGF2 FGF23 FLNA FLT1 FN1 FOS FTO FURIN GAPDH GATA4 GBA1 GC GCG GCGR GGT1 GGTLC3 GHRL GJA1 GJA4 GJA5 GNA15 GNAS GNB3 GPT GRK2 GRK4 GSR HABP2 HAVCR1 HBA1 HBA2 HCK HK1 HMGCR HMOX1 HMOX2 HP HPGDS HSD11B1 HSD11B2 HSD3B1 HSPA1A HSPA4 HTN1 HTN3 HTR2A IAPP ICAM1 IFNG IGF1 IL10 IL17A IL18 IL1B IL2 IL4 IL6 INF2 INS INSR IRS1 IRS2 ITGA2B JAK2 JUN KCNA5 KCNJ1 KCNJ11 KCNJ5 KCNK3 KCNMA1 KCNMB1 KCNQ1 KDR KIT KL KLHL3 KLK1 KLK4 KLKB1 KNG1 LCAT LCN2 LDLR LEP LEPR LIN9 LNPEP LOC102724197 LOX LPA LPL LPXN LRP5 MAF MAPK3 MAPK8 MB MC4R MEN1 MGP MME MMP1 MMP2 MMP3 MMP9 MPO MRAS MT-CO1 MTHFR MTOR MYH6 MYH9 MYLK MYOCD NAMPT NCF1 NCF2 NEDD4 NEDD4L NFAT5 NGF NISCH NLRP3 NOS1 NOS2 NOS3 NOX1 NOX4 NOX5 NPHS1 NPHS2 NPPA NPPB NPPC NPR1 NPR2 NPR3 NPS NPY NR3C1 NR3C2 NTS OGA OLR1 OXT P2RY12 P2RY2 PAPPA PCLAF PDE3A PDE5A PECAM1 PF4 PGF PIK3C2A PKD1 PKD2 PLA2G1B PLA2G7 PLAT PLG PNMT POLB POMC PON1 PPARA PPARG PPBP PPIG PPP1R12A PQBP1 PRCP PRDM10 PRKD1 PRKG1 PRL PROC PRSS8 PSMB8 PTGIS PTGS1 PTGS2 PTH PTPN1 RBP4 REN RENBP RETN RGS2 RGS5 RHOA RNLS ROCK1 ROCK2 RYR2 SAG SAMHD1 SARS2 SCNN1A SCNN1B SCNN1D SCNN1G SELE SELENBP1 SELP SERPINC1 SERPINE1 SGK1 SH2B3 SHBG SIRT1 SLC12A1 SLC12A2 SLC12A3 SLC22A12 SLC2A4 SLC2A9 SLC4A4 SLC4A5 SLC5A2 SLC6A2 SLC6A4 SLC7A1 SLC8A1 SLC9A1 SLC9A3 SLC9B2 SMAD3 SMAD9 SOD2 SOD3 SPP1 SRC SREBF1 SST STAT3 STK24 STK39 SULT1A3 TAC1 TAS2R60 TBX4 TBXA2R TEK TGFB1 TH THBD TIMP1 TLR1 TLR10 TLR2 TLR3 TLR4 TLR5 TLR6 TLR7 TLR8 TLR9 TNF TNFRSF1B TNNI3 TNNT2 TP53 TRAPPC9 TRPC1 TRPC3 TRPC5 TRPC6 TRPV4 TTR TYR UBE2E3 UBE2K UBE2S UCP1 UMOD USP2 UTS2 UTS2R VCAM1 VDR VEGFA VEGFC VIP VWF WDTC1 WNK1 WNK3 WNK4 XDH XPNPEP3

Column: Table_1.XLSX-SwissTargetPrediction-Common_name
Caption: total of 195 reported pharmacological targets related to VK2 were obtained from the databases (**Supplementary Table 1**)  Click here for additional data file
Genes (97): ABL1 ACACB ADORA2A ADORA2B ADRA1D AGTR1 AGTR2 ALOX5 APEX1 BDKRB1 BDKRB2 BMP1 CALCRL CCKAR CCNT1 CDC25B CFD CHRM2 CTSS DAGLA DHODH DRD2 DRD3 DRD4 DUSP1 ECE1 EGFR EP300 EPHX1 EPHX2 F13A1 F2 FAAH FGFR1 FLT3 FLT4 GPR119 GPR35 GSR HDAC1 HDAC2 HDAC3 HDAC6 HDAC8 HPGDS HRH1 HRH2 HTR1A HTR2A HTR2C ICMT IDO1 IKBKB KCNH2 KIT MAOA MAOB MAPK1 MAPK10 MAPK12 MAPK14 MAPK8 MAPK9 MMP13 MOGAT2 MPEG1 MTNR1A MTNR1B NMBR NPC1L1 NPY5R NQO2 NR1H4 PARP1 PDE10A PDGFRA PDGFRB PFKFB3 PLA2G7 POLH POLK PRKCA PTPN2 RORC SLC5A7 SLC6A4 SLC8A1 SMO STS SYK TACR2 TBXA2R TGM1 TGM2 TNKS TOP2A TRPV1

Column: Table_1.XLSX-DRAR-CPI-gene
Caption: total of 195 reported pharmacological targets related to VK2 were obtained from the databases (**Supplementary Table 1**)  Click here for additional data file
Genes (103): ACAT1 AGXT AHCY AKT2 ALB AMD1 AURKA BCAT2 BHMT CA2 CALM1 CASP1 CBS CD1A CD2 CD44 CD81 CDA CDK2 CETP CLK1 COMT CRAT CSF2RB DAPK1 DHODH DPP4 EGFR EPHX2 ESR1 F2 F7 FABP7 FDPS GMPR2 GNMT GSK3B GSTP1 GSTT1 GSTZ1 HGF HRAS HSD17B4 HSPA1A IGF1R IL10 IL1R1 IMPA1 ITGA1 KCNAB2 KYAT1 LDHB LIMS1 MAPK10 MAPKAPK2 MDH2 ME2 MMP1 MMP3 MMP8 MPG MTHFD1 NEU2 NQO1 NR1H4 ODC1 PAK6 PDE4A PDE4B PDE4D PDE5A PDHA1 PIM1 PKLR PLG PLK1 PNMT PPARD PPARG PPIB PROC PROCR PYGM QDPR RARA RARB RARG RBP4 REN RFK RXRB S100A9 SEC14L2 SERPINE1 SIRT2 SRC ST14 SYK THRB TOP2A UBC VDR YWHAZ

Column: Table_1.XLSX-Total_targets_of_vitamin_k2-Supplementary_Table_1_Total_targets_of_vitamin_k2
Caption: total of 195 reported pharmacological targets related to VK2 were obtained from the databases (**Supplementary Table 1**)  Click here for additional data file
Genes (193): ABL1 ACACB ACAT1 ADORA2A ADORA2B ADRA1D AGTR1 AGTR2 AGXT AHCY AKT2 ALB ALOX5 AMD1 APEX1 AURKA BCAT2 BDKRB1 BDKRB2 BHMT BMP1 CA2 CALCRL CALM1 CASP1 CBS CCKAR CCNT1 CD1A CD2 CD44 CD81 CDA CDC25B CDK2 CETP CFD CHRM2 CLK1 COMT CRAT CSF2RB CTSS DAGLA DAPK1 DHODH DPP4 DRD2 DRD3 DRD4 DUSP1 ECE1 EGFR EP300 EPHX1 EPHX2 ESR1 F13A1 F2 F7 FAAH FABP7 FDPS FGFR1 FLT3 FLT4 GMPR2 GNMT GPR119 GPR35 GSK3B GSR GSTP1 GSTT1 GSTZ1 HDAC1 HDAC2 HDAC3 HDAC6 HDAC8 HGF HPGDS HRAS HRH1 HRH2 HSD17B4 HSPA1A HTR1A HTR2A HTR2C ICMT IDO1 IGF1R IKBKB IL10 IL1R1 IMPA1 ITGA1 KCNAB2 KCNH2 KIT KYAT1 LDHB LIMS1 MAOA MAOB MAPK1 MAPK10 MAPK12 MAPK14 MAPK8 MAPK9 MAPKAPK2 MDH2 ME2 MMP1 MMP13 MMP3 MMP8 MOGAT2 MPEG1 MPG MTHFD1 MTNR1A MTNR1B NEU2 NMBR NPC1L1 NPY5R NQO1 NQO2 NR1H4 ODC1 PAK6 PARP1 PDE10A PDE4A PDE4B PDE4D PDE5A PDGFRA PDGFRB PDHA1 PFKFB3 PIM1 PKLR PLA2G7 PLG PLK1 PNMT POLH POLK PPARD PPARG PPIB PRKCA PROC PROCR PSEN2 PTPN2 PYGM QDPR RARA RARB RARG RBP4 REN RFK RORC RXRB S100A9 SEC14L2 SERPINE1 SIRT2 SLC5A7 SLC6A4 SLC8A1 SMO SRC ST14 STS SYK TACR2 TBXA2R TGM1 TGM2 THRB TNKS TOP2A TRPV1 UBC VDR YWHAZ
